Paper: PMC12202506
Gene lists read by software from the paper's tables and supplementary files (Rummagene). Names were converted to human gene symbols, whatever the organism studied; row order is not kept.

Column: 12185_2025_3956_MOESM1_ESM.docx-0-Gene
Genes (14): ABL1, ASXL1, BCOR, BCORL1, BIRC3, BRAF, BTK, CALR, CBL, CDKN2A, CEBPA, CHEK2, CREBBP, CSF3R

Column: 12185_2025_3956_MOESM1_ESM.docx-0-Gene_1
Genes (14): CTNNA1, CUX1, CXCR4, DDX41, DNMT3A, EP300, ETNK1, ETV6, EZH2, FBXW7, FLT3, GATA1, GATA2, GNAS

Column: 12185_2025_3956_MOESM1_ESM.docx-0-Gene_2
Genes (14): GNB1, HRAS, IDH1, IDH2, IKZF1, IRF1, JAK1, JAK2, JAK3, KIT, KMT2A, KMT2C, KRAS, MPL

Column: 12185_2025_3956_MOESM1_ESM.docx-0-Gene_3
Genes (14): MYD88, NF1, NFE2, NOTCH1, NPM1, NRAS, PAX5, PDGFRA, PHF6, PLCG2, PPM1D, PTEN, PTPN11, RAD21

Column: 12185_2025_3956_MOESM1_ESM.docx-0-Gene_4
Genes (14): RUNX1, SETBP1, SF3B1, SH2B3, SRSF2, STAG2, STAT3, STAT5B, TET2, TP53, U2AF1, WT1, XPO1, ZRSR2
